Paper: PMC6819560
Source: Rummagene, which extracts columns of genes from supplementary tables. Genes are given as human symbols even where the study used another organism, and not in the table's order.

Column: 12864_2019_6171_MOESM2_ESM.xlsx-Sheet1-Unnamed_1
Caption: 77 sequences from control subjects were then used to generate a comprehensive phylogeny of **2**  Additional file 2: Table S1. A list of rare nonsynonymous functional variants in Finnish athletes and controls
Genes (12): MT-ND2, MT-ATP6, MT-ND6, MT-ND1, MT-CYB, MT-CO1, MT-ATP8, MT-ND3, MT-CO3, MT-CO2, MT-ND4, MT-ND5
